Paper: PMC8640079
Gene lists read by software from the paper's tables and supplementary files (Rummagene). Names were converted to human gene symbols, whatever the organism studied; row order is not kept.

Column: DataSheet1.xlsx-Supplementary_Table_9-Gene_Symbol
Caption: Click here for additional data file
Genes (328): ABCG2 ABHD15 ABL2 ADAM19 ADCY9 ADD2 ADPGK AGFG1 AGO1 AHCYL2 ALCAM AMPD2 ANKRD12 ANKRD44 AP1G1 APLNR ARHGAP26 ARHGAP42 ASB9 ASF1B ATXN1 ATXN3 BACE1 BAIAP2L1 BCDIN3D BCL2A1 BCORL1 BICD2 BMAL2 BSN BTBD9 BTG1 C5orf24 CABLES1 CACNG8 CADPS2 CALM1 CAND1 CAPRIN1 CCDC60 CCDC73 CCNJ CD47 CEACAM1 CHUK CLIP2 CLTC CNIH1 CNTN3 CNTNAP1 COL5A3 COPS4 CPPED1 CPT1A CRACD CSNK2A1 CX3CL1 DAZAP2 DCAF5 DDHD1 DGKG DGKH DNM1L DOCK9 DUSP3 E2F3 EFR3B ELF5 ENTPD7 EPB41L5 ERBB4 ESYT2 ETF1 ETNK1 FAM131A FAM222A FBN2 FBXL20 FBXL7 FGD6 FKBP3 FLT1 FOXN2 FSCN1 FZD5 GABRB2 GABRB3 GAD1 GALNT13 GATAD2B GFRA1 GJB6 GPD1 GPR155 GRIP2 HAPLN1 HBP1 HCN1 HDAC4 HDHD2 HECTD2 HERC3 HHEX HNRNPK HOOK3 HOXD10 HTR2C IKZF4 IL2RB ILDR2 INSR IREB2 ITK JADE1 JCAD JRK KALRN KAT6A KATNAL1 KCNQ2 KCNQ5 KCTD1 KCTD12 KCTD7 KDM7A KIAA1210 KIF1B KLF12 KLHL8 KLK4 KMT2A KMT2C KMT5B KRT38 KRT6B KSR2 LCOR LHX9 LIMS1 LMO4 LPXN LUZP1 MAF MAPK1 MAPK8IP2 MBD2 MCC MCU MECP2 MED14 METAP1 MEX3A MGA MIDEAS MIER3 MPZ MSANTD3 MTDH MYO6 MYSM1 NAA50 NAALADL2 NAPEPLD NBEA NDUFC1 NFIC NFYA NGEF NKAIN1 NLGN4X NPTX2 NR1D2 NRCAM NSA2 NUFIP2 NXN OGT ONECUT2 PAG1 PARP8 PARVA PAX7 PBX1 PCDHB11 PCDHB7 PCDHGA12 PCLO PCSK2 PDE11A PDIA6 PDX1 PEAR1 PEX14 PHF13 PHF6 PHLPP2 PLCB1 PLEKHA8 PLEKHG3 PLPPR4 PPAT PPM1A PPP3R1 PPTC7 PRELP PRKAA1 PRKCE PRLR PRPF40A PRSS16 PSEN1 PXDN QKI R3HCC1L RAB21 RAB30 RAB3B RAPH1 RBBP4 RBM43 RC3H1 RCOR3 RDH10 REEP3 RELCH RNF130 RNF169 RNF170 RNF2 RNF213 ROBO2 RPGRIP1L RPS6KA3 RPS6KB1 RRAS2 RSBN1 RSBN1L SAMD8 SAR1A SASS6 SCAI SCML4 SCN3B SCRT1 SDC2 SELENOI SEPTIN7 SERINC5 SESTD1 SIRT1 SLAIN2 SLC1A2 SLC24A4 SLC25A46 SLC27A1 SLC2A3 SLC36A1 SMAD4 SNX21 SOBP SP4 SPAG9 SPATA6 SPTY2D1 SREK1 SRF SRGAP3 SRSF10 ST8SIA3 STAC STAMBP STAT3 STRN SUV39H1 SWAP70 SYNC SYT11 TAB3 TACC1 TENT5C TET2 TFAM THEMIS TM9SF1 TMEM127 TMEM150C TMEM170B TNFRSF13B TNRC6B TOX3 TP53INP1 TRAF1 TRDN TRIM2 TRIM67 TRPM8 TRPS1 TTC21B UBE2G2 UBE2W UCHL5 UGGT1 USP31 USP38 USP46 VANGL2 VAV2 VGLL2 VIM VPS54 VSIG10 WASHC4 WDFY3 WDR35 YWHAE ZBTB35 ZBTB4 ZBTB44 ZBTB6 ZC3H7B ZDHHC21 ZFYVE16 ZMYM2 ZNF474 ZNF518A ZNF672 ZNF879 ZZZ3
